Source: Rummagene, which extracts columns of genes from supplementary tables. Genes are given as human symbols even where the study used another organism, and not in the table's order.

Genes (1204): NUF2, AGL, ABCC4, FNIP1, ZNF280D, CBS, MED17, FUS, IGF2BP3, QSOX2, GLYR1, PPP1R21, TRIM37, ARHGAP21, TMC5, TMEM131, PABPC1L, PRPF39, MATR3, PARP9, DIP2B, IFT80, LAMA5, GSE1, TRAPPC11, PDS5B, CLK1, IVNS1ABP, NOP2, HERC1, ELP1, SCAF8, PHACTR4, OPLAH, GRHL1, BRD1, CNOT2, IKBKB, PARP10, SCAI, GFPT1, KMT2E, UBAP2L, ERBIN, ALG13, NEDD4L, ABCB10, FKBP11, CCDC88A, WDR90, PMS1, VCL, SART3, ITPRID2, SULT1A1, CLASP1, CUL9, TRMT13, LAMC1, COG5, SNX13, DENND4C, NOTCH2, UBR2, GGA3, OGA, LRPPRC, RIF1, ILKAP, ROCK2, EPG5, GOLGA8B, RMC1, RELCH, TFCP2, UBE3B, POLR2A, PPT2, NRDC, UBA6, PXYLP1, USP42, LRRC1, HJURP, MYO5C, FAN1, SMC5, LPIN1, SLC26A11, ALMS1, PHF20L1, CEP85, ZNF341, PIK3C2A, RALGAPA1, FBXO11, SFMBT1, ATRIP, STK36, TTK, SPAG5, RCOR3, AGGF1, PRKD3, DDX3X, ECT2, WEE1, DEPDC5, SETDB1, ASPSCR1, IDE, DNA2, OTUD4, MCC, NT5C2, C2CD3, CES3, MED23, PHIP, NBPF10, RAD9A, PTK2, ATP13A1, HELLS, SKP2, POLD1, SESTD1, SUN1, UBE4A, HAUS5, MYSM1, USP31, MSH2, VPS13B, TCERG1, SYNJ1, MRE11, HNRNPH1, SIPA1L2, CCAR1, XPO6, PNPLA3, HEATR6, LPCAT4, SF3B1, CSE1L, SLC7A6, FBRSL1, TSR1, VWA8, MTCL1, IFIH1, BUB1B, ZMYM3, AKAP8L, SLTM, ASAP1, TRA2A, CDC7, EHMT1, PAQR6, KIF2C, ATAD2, MUS81, TRAK1, USP36, EYA4, NPHP4, CPSF7, ERMARD, RAPH1, MIS18BP1, NPAT, ARID1A, RICTOR, CPLANE1, TMEM209, NAA35, CHD1L, ESRP2, RBM6, NBPF1, ARID4B, OFD1, AHRR, KIF11, EZH1, ZFYVE16, ABCC1, UPF2, LMNB1, SETX, FAM193A, EHBP1, NUP214, CCN1, MIB1, DNMT1, SOCS7, PHF14, TUBE1, SLC4A7, SGK1, SIK2, AGAP3, POLR1B, PRRC2C, HAUS6, PIK3R4, HEATR5A, CHD1, PDIA5, TAF4B, RAD54L, PUM1, RIMKLB, TPR, ANKZF1, RBM33, CAND1, ZNF335, CCNL2, MOV10, PIK3C2B, PTBP2, LONRF3, RIGI, TNFAIP3, PDE4B, MYO19, SEC24B, SAFB2, PHKA1, EPHA2, TRIM66, SLC22A15, RRN3, CUL5, DIS3, FNDC3A, TANC1, USP15, VPS33B, TDG, UBE2O, MMS19, THADA, OPA1, TAF4, IPO11, USP19, ZEB1, TONSL, C5orf34, PDE10A, MAP3K5, TET3, USP24, FKBP15, KYAT1, LPIN2, BKGD, XPO4, ENOSF1, CLK2, UPF1, DNMBP, ILF3, EPHB4, TRAF2, KHDC4, CHD8, AHCTF1, NVL, OGT, SFI1, CPSF1, AASDH, NUP153, KCTD3, HEATR1, CXXC1, ZC3H7A, RBFOX2, KIF21B, FBXO38, SETD5, RABGGTB, WDR37, GPATCH1, SIN3B, TNS3, SULT1A2, MAST2, FASN, MAP3K4, UHRF2, EZH2, PLXNB2, PHKA2, DVL3, FRYL, KAT2A, TFRC, PFKP, CPNE8, PATL1, RPAP1, ASXL1, ZMYM2, ZDHHC13, MST1R, ATAD2B, DENND5A, CDC27, HCFC1, NUP205, TMEM87A, PPP1R10, NCOA3, ANKFY1, ZNF638, RALGDS, ZNF274, TICRR, GRIPAP1, KHSRP, CEP164, MPHOSPH9, FNBP4, INTS4, TNPO2, SPEN, TGFBR3, ANAPC7, UBR5, KDM1A, DDX17, IQGAP3, CARD10, PPP4R1, PLCG1, NLRC5, PRMT7, ZNF266, SLC6A6, DENND6A, CCDC14, MAN2A2, SNX14, ZNF512B, EPC1, ATXN7, ZC3H11A, GRAMD1B, INPP4A, SVOPL, DNAJC6, PIEZO1, CNOT1, DSTYK, RGL2, CEP192, TLE4, POLR3E, POLR3B, SAXO6, ANKRD17, AKNA, ZCCHC2, POC1A, HNRNPA1, TRPM7, PPWD1, ARIH2, ECPAS, TAF1C, MTR, ORC2, RPS6KC1, RAPGEF6, ZSWIM6, RBL1, USP28, ARID5B, PLK2, HAUS8, USP4, NKTR, SBF2, BBS1, MDN1, NEDD4, PKDCC, RNF145, MARK3, FLII, ZNF106, ABCC2, DEPDC1, TTC17, TAF1D, TRIM24, SIK1, USP47, ERBB2, ARFGEF2, PAXBP1, ZDHHC17, BCOR, PYROXD1, ACAD11, FBF1, ALS2, ESPL1, WDR26, RAD54B, TRIM33, DDX56, POLG, LAMA1, FHIP1B, CDAN1, REV1, DPP8, CACNB2, SLC43A1, CUL4A, MDM4, CTPS1, MORC2, ELL2, PKN3, ICE1, NEMF, XPNPEP3, FANCD2, ULK3, TTC14, UBA3, LIG1, FMNL2, TBCE, SAFB, KIF15, WNK1, TPP2, SREBF1, CELF1, HMGXB4, GAK, TBX3, CRYBG3, SLC25A16, ARHGAP17, SENP6, DDX46, GARRE1, ZMYM4, KDM6A, TRMT1, NUP155, AGAP1, TIMM44, STAG2, PHLDB2, POLR2B, TENT2, USP7, TRAPPC8, STAT6, NXF1, ATG2A, OSBPL3, CDK5RAP3, ANKRD28, SETD1B, WDR36, MTF1, CELSR1, DNAJC13, GAPVD1, CPNE1, C2CD5, DOCK7, WRN, MAU2, MAPKAPK5, CHKB, DLGAP5, CENPC, NR2C1, ADGRD1, LTN1, DNMT3B, DOCK9, MCM4, DGKD, CDC25A, PI4KA, ZNF592, BRD8, PER1, TNKS2, SNX2, RBBP6, CLTCL1, NCAPH, SPG7, PTCD3, RBMS2, ABCA7, AKAP8, AFG2B, ANLN, MED1, FNDC3B, FBH1, NEURL4, CCNF, BLM, AVL9, RUFY1, PTPRS, RECQL4, NCAPG2, EIF2AK3, AHI1, NUP93, PIBF1, ZNF496, ATL2, PLD1, ATAD3B, HLTF, LGR4, POLE2, TUT4, KIF18B, SOS1, TSC1, NUP107, NOC3L, PANK4, PLEKHA8, SMCHD1, DPY19L4, MKLN1, HELQ, DENND4B, PAPLN, CHTF18, PHF12, YTHDC1, PYM1, TTF1, SECISBP2, GKAP1, VPS8, AACS, HOOK1, AQR, USP25, RHPN2, RNPC3, CKAP5, ORC1, USO1, ACAD9, WWC1, SLF2, PNKP, MBTD1, CHD9, NFKBIZ, ABCD4, RAP1GAP2, USP54, HDAC4, HSP90B1, YEATS2, TBC1D4, NUP160, TARS2, GCC2, UBN2, DDX20, UBR4, ATRX, SCYL3, CEP95, MYO5B, CSTF3, ANKS1A, ATP11A, GART, PDE8B, TJAP1, VPS54, GTF3C3, PTPN12, GCN1, ZFYVE26, EDRF1, PALS1, USP13, TAF1, PCM1, MASTL, SREK1, NAV2, POLE, TBC1D31, ENO3, CSPP1, WAPL, WDR19, ACACB, CAPRIN1, U2AF2, GTF2IRD1, MCM8, NCOR1, TAX1BP1, XPO5, AMY2B, MED13L, PIF1, PSME4, PAIP1, INTS6, ATM, LUC7L, WDR47, PHF20, PHYKPL, CHEK2, SMG5, TMA7, RECK, PDE8A, ASH1L, WASHC4, GGA1, PRP4K, TNRC6A, YTHDC2, CLASRP, PPRC1, DISP1, KANSL1, RABGAP1, PPIP5K2, EIF4G3, PDE4D, KMT2C, SELENBP1, U2SURP, NCOR2, TUBGCP4, PBRM1, HNRNPDL, NEK3, BLTP3A, DMXL1, TP53BP1, NAIP, HMGCR, ANAPC4, IPPK, PTBP1, BRPF1, PRPF38B, CLK4, KIAA1549, TAF5, KDM3B, IGF1R, STXBP3, SNX25, LARS2, RANBP2, ACACA, GUF1, CNOT10, RALGAPB, NUP210, EP400, ARHGAP45, ACLY, SCAF4, INTS2, RBM25, E4F1, FIRRM, SRSF5, OXSR1, AP3D1, COL27A1, DNAJC16, SNRNP200, RBM39, MDC1, IBTK, CHAF1A, POLQ, CDC42BPA, DMTF1, SF3B3, TJP2, PLEKHH3, ZNF326, BANP, GIT2, CCNL1, MON2, TASOR2, HIRA, RIPOR1, ZYG11A, SMC2, KLHL2, BMS1, CEP120, LRIG2, MTA1, NUP35, LAMB1, RASA2, HDAC3, SKIC3, SRRT, WDR35, NEMP1, ASXL2, DAB2, TROAP, DDX31, PARP6, HERC2, NOL6, MAP3K1, EPS8L2, DDX60L, EML4, MTF2, EPAS1, TASOR, TARBP1, ZNF195, RC3H1, RIOK1, NFRKB, PCNT, ENTPD4, DTX3L, PFAS, RPS6KA3, NSMAF, FLVCR1, EFCAB7, SMC4, PDCD11, KLC1, CDK10, SLC11A2, MED13, JMJD1C, TUBGCP3, DCAF1, SCMH1, TIA1, PDE7A, GON4L, DHX36, PARP4, ANKIB1, FASTKD1, ITPR3, ZBTB11, DLG5, PATJ, ZZEF1, ANAPC5, ATR, PTCH1, MAP7, VPS50, SLC38A2, MUTYH, PER2, DENND3, COQ8A, EIF4A2, KMT2A, AGTPBP1, MED14, ARID2, TACC3, ADGRG6, USP37, SETD2, INPPL1, FCHO2, SEMA6D, ARMC8, DDR1, CCDC18, UHRF1, TYK2, POLA1, RPAP2, PALB2, NASP, TLE2, SRSF7, NCOA6, NCAPD2, MCM10, COG4, MRTFB, VEGFA, UGCG, EIF4ENIF1, PLEKHH1, RACGAP1, MCCC1, WDR44, ANAPC10, RNMT, PLEKHG4, DMXL2, CHD4, UBAP2, AFF4, DMAP1, NPLOC4, WDR59, GTF3C1, P4HA1, ALG6, DHX30, CAPRIN2, ICE2, MTOR, FCSK, CEP350, PTPRJ, BAZ1A, TANC2, ZFR, UTP6, PRC1, CAD, MGA, STRIP1, CAPN7, MYO10, VCPKMT, ARRDC2, SEMA4C, TNRC18, AFF1, AMPD2, FAM120A, UCKL1, SGPL1, THOC2, AARS2, TAF2, EML2, PHTF1, REPS1, NINL, DIAPH3, KIF21A, DAZAP1, WSB1, RBBP4, TRRAP, ALDH18A1, MBD6, CPEB4, RTTN, PAPPA, CC2D1B, LAMA3, TIMELESS, MYCBP2, CCDC93, ZNF207, CLASP2, LARS1, FAM13A, NAA25, EIF2AK4, MADD, CEP295, DDX60, RBM17, DOCK5, ARMH3, UIMC1, SYNRG, CYP27B1, PRDM15, EXOSC7, FANCI, TPCN1, FUBP1, DGKQ, PRKDC, PIKFYVE, ABCC5, CLPX, DDX11, ASPM, TSTD2, KCNN4, SMG1, TRA2B, SETDB2, TAP2, KRIT1, SLC38A1, PAN2, ZDHHC11, RBM26, MKNK2, BRD2, HP1BP3, ZCCHC8, GBA2, ITSN1, DDX55, SMARCAD1, RBMS1, BRCA1, SRRM1, BIRC6, ODF2, LARP1, RAB3GAP2, COL4A5, NIPBL, CEP152, SIN3A, METTL25, WWP1, ZFC3H1, TTF2, HMGXB3, POGZ, MLLT6, VARS1, MTHFD1, IFI44, SENP2, ANAPC1, ODR4, PHLPP2, SRSF11, RAPGEF2, IPO7, SHPRH, NOP56, RFWD3, NMD3, GPBP1L1, TRAF5, DPH7, HMMR, ARAP1, SLK, TCF12, DSC2, REV3L, JARID2, RBMX, ADGRG2, SNAPC4, CHD2, TBC1D8, PTPRM, IPO5, PAPOLG, KDM3A, EML6, PLXND1, AGO2, SMARCA5, ABCF3, EP300, RNF213, TEX15, CSAD, TXLNG, TNPO1, VPS13A, TMC6, CELSR2, NAT10, EHMT2, KDM4C, DHX15, FGFR3, PILRB, KIF4A, PAN3, ATXN2, HACE1, DOT1L, PIEZO2, RBM10, SCRIB, CEMIP2, FANCA, CTH, ABL2, CCDC50, FERMT2, KIAA0753, DCLRE1C, AP1G1, XPOT, KIF23, CHD7, NPHP3, CHORDC1, NEK4, GNL3L, SMARCA2, RUBCN, NISCH, THOC1, HEATR5B, ETS2, SKIC2, SLF1, THRAP3, STIL, CARS1, TMCO6, PKP4, RABGAP1L, MTO1, COL1A1, INTS3, TNS1, MCF2, ABCA5, PWP2, ADAMTS6, NFX1, DHX9, SLC25A13, VPS13C, PRPF3, USP21, HECTD4, NSD2, INTS8, CPAP, TELO2, CMTR1, NSUN2, LIFR, AKAP13, EDC4, SLC30A7, UGGT2, ITPR1, GOLGA8A, TUT7, CSNK1E, BDP1, PCF11, NFXL1, KIF2A, CDC14B, RNF169, FBXO41, RAB13, IQCB1, SAP130, CASP8AP2, DLG1, USP34, GEMIN5, NR4A2, MAP4K5, PCSK9, PPFIA1, ZMYND8, UTP20, MIGA1, PKN2, MPDZ, SGSM2, PRRC2B, PDK4, TRIO, INO80, CTPS2, POLR3A, SUGP2, KNTC1, RAD17, ZNF692, ROBO1, KIF14, ABTB2, BICRAL, KIF20A, KIAA0319L, ARFGAP2, PTPN4, TSEN2, GOLGA5, SMARCC1, ARFGEF1, CASD1, EXOC2, NUP98, PABPC4, DENND5B, EEF2K, BTAF1, PDPR, DIP2A, NPC1, RNF207, JAK1, SUPT20H, MED24, TMEM63A, TMTC4, SUCO, STAG1, ZNF143, TTC13, BUB1, ATG16L1, GLMN, TDRD9, NAA16, IPO9, EXOSC10, KNL1, SSBP4, VARS2, ANKRD27, DTL, TBCD, ACAP2, SFPQ, SMYD4, DHX35, DYNC2I1, ATP9B, SRR, TLK2, DHTKD1, USP33, CSNK1G1, CDC6, ZMIZ2, GDA, MLLT10, AGO4, TCHP, TOP2A, SS18L1, BPTF, PRTG, ZNF451, ZC3HAV1, HERC4, PIK3CB, NCAPD3, PCNX1, EWSR1, INTS7, YJU2B, RYK, HECTD2, TTC3, SFSWAP, ZBTB40, TNPO3, INVS, FANCL, LRP6, RHOT2, PAXIP1, HNRNPA2B1, CC2D1A, WDR70, SNX5, TOPBP1, MICAL3, RINT1, AFDN, RBM5
Column: 1471-2199-15-12-S3.xls-Table_S2-Unnamed_1
Caption: associated. We confirmed the presence of DZIP1 in the immunoprecipitates by western blotting (Figure **3**)  Additional file 3: Table S1mRNA Targets of DZIP1. Ratios of Signal Intensity Were Calculated and Genes that Have Fold Change (IP-DZIP1/IP-Control) Greater or Equal to 2.0 Were Listed  Click here for file

Paper: PMC4091656
